Paper: PMC7980450
Source: Rummagene, which extracts columns of genes from supplementary tables. Genes are given as human symbols even where the study used another organism, and not in the table's order.

Column: pnas.202004199.nxml--Corresponding_gene
Caption: second peak was around the HLA-DRA1 gene (P = 1.21 × 10−8 for rs28895103) (**Table 1**)  Genetic variations showing significant associations with HAM/TSPDPCR1POU5F1HLA-DRADHFRP2BTNL2LOC729792BTN2A1
Genes (6): BTN2A1, BTNL2, HLA-DRA, MUCL3, POU5F1, PSG1
